Paper: PMC7442650 (part 2 of 2)
Source: Rummagene, which extracts columns of genes from supplementary tables. Genes are given as human symbols even where the study used another organism, and not in the table's order.

Column: 41467_2020_18071_MOESM10_ESM.xlsx-Supplementary_Table_7-Unnamed_45
Caption: were detected by all three LiP-Quant, TPP and kinobeads approaches (Fig. 2b) (Supplementary Data **7**)  Supplementary Data 7
Genes (1154): LENG8, ACYP1, TEAD3, MTERF3, FBXO38, EIF3D, TNK1, POLR2D, PPP6R2, H1-10, NME4, KDM4A, CAPZA2, FOXK2, CDK8, EIF4G1, RAD21, COQ6, CCNT2, MDP1, MAP3K20, AGTRAP, NOCT, NME3, ARRB1, ENO2, PDHB, DOCK8, HNRNPL, CNN1, IRAK4, CRTC2, LYSMD2, LGALS1, PRC1, PITPNB, CLPB, UBE2D1, EIF2B5, FBXO42, HEATR1, DOK1, WDR5, SMARCC2, PRKCQ, RBL2, ANKS1A, MACROH2A1, XPOT, EHMT2, EIF6, PI4KB, MRPS7, GGA3, PRPF38B, PCTP, ECPAS, DNAL1, AP3M2, NUP43, NCDN, BIN3, FAM114A2, EDEM3, COQ3, RALGAPA1, SAP30, ARID3B, DENND2C, CASTOR2, METTL2B, DARS1, NQO1, RNF126, GSE1, THAP11, RBP5, TPP1, POLR2H, IRS2, HEATR5B, MRPL40, CYFIP2, YEATS4, H2AX, ETNK1, ADK, PTPN1, PMS2, PSME2, ZNHIT6, ENO1, HACE1, MAPK8, RINT1, UBXN2A, EXOC6B, EXOC8, HSPA2, SHMT1, TLE3, PPP1CC, MOB4, UBE3C, VRK1, SSBP4, CDK2, MRPS35, LARP4, MCM3, GLUD1, NEU1, ARHGAP35, OXSR1, MED30, ATG4A, STK4, MAPDA, KYAT1, VPS13A, DIMT1, PIK3R2, RABIF, STXBP3, TRMT13, MSH3, RPS6, EIF3F, MEF2D, XYLB, ABCF2, PYROXD1, DSTN, APBA2, ANKRD50, USP32, DDX54, RPS15A, KRR1, DCTN1, DIS3L2, PRMT7, GPN3, LIX1L, TSPYL1, AP1S2, DMXL1, CPTP, AP2M1, ZNF414, CYRIB, ZNF853, TESC, PIK3C2A, RILP, FGF2, CEP85, RPL24, TFAM, PLEKHA5, H1-5, GLB1, USP24, ARL2BP, ROCK2, WRAP73, PLRG1, ALS2, KMT2E, CWC27, PABIR2, IRAK1, RELCH, ABHD10, INA, RNASET2, DDX21, TXNRD3, FECH, CSNK2A1, CGGBP1, RPL9, TRAPPC2L, MAD2L1BP, CCT7, PRKAR1A, CIT, NFATC2IP, KCTD10, HDAC3, NDUFA6, BZW1, PKN2, LARS1, UBE2T, LRCH1, METAP2, PPIP5K1, LGALS3, IPO13, DAXX, IKBKB, ANKRD28, RCOR2, MRPS27, CDK16, SMARCC1, L2HGDH, WDR43, CCT8, RBM12B, GALNT2, ETFRF1, ARID4A, POLR3A, FTSJ3, MRPL11, HMGCS1, RAP1A, PTTG1, FER, PIAS2, TLK2, HPS6, MAP2K7, CDK17, WDR91, PRPF18, BMP2K, PRKCI, OSBPL7, PTK2B, AP2A1, FLNB, MRPS12, WDR77, COPS5, RPS6KA3, KHDRBS1, PI4KA, DAP3, NACC2, LLGL1, CCNY, DCAF11, TRIM58, KDM1B, XPNPEP3, GAMT, MYO1D, NXT2, RANBP10, NHSL3, TUBB3, HINT1, AIMP2, AURKA, UBP1, GTF2H3, CAMKK2, HEBP1, RRP1B, ALDH6A1, BLOC1S4, SCLT1, ACSF3, PSIP1, RAB28, BUB1, CRBN, CHMP1B, SCYL3, PRPF31, ACSL1, TTC28, LRRC59, ACAA2, TRMT11, CDK7, TCF12, ABAT, EIF3E, MAPK14, OSBPL3, PICALM, OSGEP, UBE2R2, RNASEL, TOR1A, FEZ2, LUC7L, TARDBP, DCTD, HPS1, ARIH1, RAB21, DXO, KIN, MSN, WDSUB1, SGTB, EPN1, PRKACA, FAM76A, UEVLD, POMP, MAPK12, H2AZ1, MED15, TGFB1, ANKRD52, BCAS3, PIP4K2C, AKAP11, CDK5RAP2, PCNT, AASDH, LTN1, STAG2, NCOA1, PARP4, DNAJC12, GTF2H4, MINPP1, MAP3K7, CDK2AP1, EIF2B3, ARPC5L, VARS1, COMT, TUBGCP6, RPL37, PRPF8, FLNA, MALT1, RPS9, CEP152, CARM1, TTN, IFT81, TUBB4B, CDC42BPA, SIRT5, NAT10, DNAJA3, SKP2, SYMPK, MAPKAPK3, BMS1, ACSL4, RPS4X, PANK3, NEDD1, CENPU, MED1, NDUFS1, CTNNAL1, TUBGCP3, QTGAL, PIP4K2A, TXNL4A, PCCB, HK1, NDUFS3, LSS, STK3, EIF3M, XPO4, RPS6KA5, PGAM5, KHDC4, TBC1D2B, MOSPD2, MRPS5, PHKB, ADPRH, CDC23, NOL10, ZNF579, RPS3A, RPS6KB2, SCYL1, RPS6KA1, NCOA4, GNPDA2, DR1, TAOK3, EZR, RARS1, MRPL58, PHKG2, CDCA5, IPO8, UCHL3, NAGK, LIN54, CINP, GALT, DCK, ZNF696, THOC5, ZC3H7B, ACOX3, PPFIA3, ADAT3, COMMD3, CHRAC1, KNTC1, APBA3, CTR9, DRAP1, ANKS6, NKIRAS1, ACTL6A, CBX3, NUDCD1, GULP1, LYSMD1, STK24, POLR1G, LDLRAP1, COA4, IPO9, BLOC1S2, LYPLA2, ZKSCAN1, BCCIP, GTSE1, MAP2K4, KRIT1, DENND4B, XPO1, GLUD2, VIRMA, DNAAF5, TBL1XR1, UAP1L1, MTFR1L, NOP53, ENO3, SDHAF3, SMARCB1, STRADB, STIL, THADA, PTER, MAPKAPK5, NUBP1, CCT4, NAPA, GAS2, ISOC2, LYRM2, PLOD2, TUT4, YES1, STK10, RAB10, FHIP2A, PRKCA, DYRK1A, LRCH4, WDR82, STK11, GPS2, ARHGAP27, ZNF24, MAPK9, MARK3, UBE4A, FCSK, COPS3, PPP3CA, YWHAQ, CCM2, RBM17, SLK, HSCB, UCK1, NDUFAF2, GSK3B, EXOC6, GATC, PDSS2, COG1, PML, CTSL, PIK3CD, MED13L, FXR2, NAP1L1, LRWD1, ACOT9, PGP, LZTR1, RPS25, MPDZ, IREB2, MAGEB2, EYA3, LRRC28, DET1, EIF2AK4, PIK3CB, RPS19, IK, PPP1R10, CRNKL1, EEF2K, PRKAR2A, TP53RK, SUPT4H1, TAB3, GALE, GLO1, FAM120A, JMJD4, DCTPP1, POLE2, LSM4, KIF5A, ROCK1, INTS4, MFN2, RPL23A, PMPCA, CLYBL, NID1, XRCC1, TBC1D5, HEATR5A, VAMP7, DOCK7, IARS1, DYNC1I2, MAPK7, CORO2A, HBA1, PUS10, VAT1, PSMD13, INTS7, NUDT3, RNF34, SRPK1, GIGYF2, PES1, PARP14, KARS1, LONP1, MYO1C, NOL9, SGK3, PDPK1, CUL7, RAP2C, OSBPL2, AP4S1, ERCC6L, DPH6, TMPO, LIMK2, GINS3, PUM1, ATG2B, SNX17, SSNA1, RIF1, SMAD5, IPO4, PRKCD, HTT, NEK9, MYH10, AP2B1, SDAD1, RPN2, IBTK, ERCC8, U2AF1, WDFY1, TBC1D10B, EIF3H, NDRG1, AKAP9, NECAP1, COQ8A, HAGH, OSBPL11, MIEF1, WBP2, CCT3, TSC22D4, SGO1, TBK1, NUP205, ISOC1, RFX1, TRIP13, CCNE1, RAB8B, YKT6, LSM14A, MRPS6, IFI30, SMPDL3A, BCORL1, ACACA, PEDS1-UBE2V1, SPTB, ISG15, MYO18A, DBI, AASS, RHOXF2, CAD, STRBP, COG6, ARID4B, COPS6, KDM6A, PACSIN3, NUDT2, RNF25, SHMT2, CHMP2A, CDC42EP1, WDR81, IKZF3, THOP1, MMAB, ASPSCR1, BTK, HAUS2, NDUFS2, LINS1, GPATCH2, USP4, LMO2, CUL1, NOP56, KIF22, ASXL1, CCNH, PGGT1B, ARB2A, CSNK2A2, STRIP2, RASSF5, BCAT2, TAL1, ARFGEF1, ZNF622, EIF2B4, MTG1, UBE2K, RWDD4, RFC5, FCHO2, TARS3, STX5, OTUD7B, ORC4, RCC1, EHHADH, TRAF3IP2, NFRKB, WDR59, PRKAR1B, SCAF1, OSBP, MYH9, VPS54, ABL2, MAD2L1, SCRN3, ARFGEF2, GLRX5, RPP40, RAMAC, BCL2L13, CDK9, SSBP2, MARK2, ABCF3, UNC13B, USP9X, CHUK, NANS, ME2, TTK, UQCRFS1, NDOR1, DMAP1, TOE1, RPL35, HSPA1L, ARID1B, BZW2, DUS2, WDR3, GIPC1, RNF187, WDR36, PRKAR2B, CDC42BPB, CPSF1, ATRX, TNPO1, CEP104, RFC1, SORBS3, PRCP, SAAL1, MYSM1, USP38, PNPO, MAP4K2, SIRAL2, PRDX3, CDAN1, HDHD3, PPIC, CCNT1, TADA3, CMBL, ATP6V1G1, CDK12, PTCD1, MAP2K5, PPP3CB, MAP3K2, AKT1S1, XPO5, TK2, COQ7, IKZF1, GCN1, AFG1L, ATXN1L, CBFB, PAK1, COPE, MICALL1, MBD3, MRPS15, PPP6C, NUDT12, MKNK1, LRPPRC, GBF1, DUSP22, MTFMT, DHX35, IPO5, H2AC7, IGF2BP2, XIAP, DOP1B, TLK1, CSK, BOP1, EIF2B2, ATG12, UNG, DEPDC5, ERAL1, MAGEA6, SPG21, PPM1E, DOCK2, COMMD8, DENND1A, PICK1, LTO1, RAB32, EXOC2, MAPK11, TRMT61B, PRKDC, DGKH, GTPBP10, ZFC3H1, PIBF1, HNRNPH2, NISCH, NANP, EFHD2, MVP, UGGT2, GRK2, ENTR1, ST13, RNF213, NCK2, PAIP2, ANKRD44, GNAI2, CDK13, EIF2S3, CYTH1, GPATCH1, RPL10, GCA, MRPS2, MVK, EPPK1, FAIM, MAP3K4, PSMG1, TSC2, PASK, PRPF38A, BLOC1S3, RAD9A, STK38, LSM14B, CCT6A, RRAGA, LEMD2, PRKAA1, STAM2, XRCC3, ANKRD16, AZI2, CCT5, SMS, RFWD3, FBXO3, NCAPG2, RPL7L1, RPP25, NSUN4, HSP90AA1, POR, ITFG2, VPS26A, MINK1, AMBRA1, DVL2, ARMC7, STAG3, SNRNP200, UNC119B, RPRD2, PAFAH1B2, PIKFYVE, HK2, UBE2N, WASF2, SRRM1, RPL31, CTF1, PKP2, POLR2A, TIMP1, EPG5, DHX8, PRG2, GSTZ1, MAPRE1, MAPK1, TONSL, NCAPG, CCNB2, TCEA1, SKIC3, LYAR, LUC7L3, TFB1M, FAHD2A, LARS2, SMUG1, PIK3R1, DMAC2L, MTA1, RB1, AP3D1, MEN1, DDX55, GAK, PRKCB, MAPK3, CNOT9, DUS1L, ARID1A, CPOX, RPS6KB1, UQCC1, KHNYN, SMAD3, TOM1L1, GNL3, ARHGEF18, NXF1, FASTKD2, IFT54, GRPEL1, CASP4, RBBP9, FLCN, GMEB2, DENND4A, ASF1A, ARFGAP3, NAMPT, MTA3, CCDC28B, SNRNP70, BLVRB, GSK3A, MMACHC, TLE4, CTNNB1, ARNT, TBCEL, FASTKD4, ARFGAP2, CSNK1E, RASSF7, SIRT1, NUP35, MED12, EXOSC10, ELMO2, FBL, MED24, ZFYVE1, HPS3, EHMT1, ABL1, CAMK1D, AKT1, FAM89A, SSBP3, DERA, GMEB1, BMI1, INTS8, PRKCE, SYK, NEDD4L, COL18A1, UQCRC2, CDKN2AIP, CSNK2B, TTLL12, RANBP2, DDX41, LYN, OSBPL9, NUSAP1, GIGYF1, ENOSF1, RRM2, APPL2, FNTA, PPP4C, NUDCD2, VPS13D, STAU2, GTF2F1, RBM5, CHEK2, PDCD10, FAM234A, PTGES3, CDK11B, HDDC3, HSP90AB1, DIAPH3, EFHD1, ZC3HC1, WDR7, MAP1LC3B2, EMG1, ACYP2, FKBP7, DYNC1LI2, ULK3, POP5, FIBP, NOP14, RASSF2, AUP1, POLR3F, CAMK2G, MRPL1, BRD3, PDHA1, ASRGL1, PPP1R14B, CCDC88C, YTHDF2, GSTM3, SPTA1, AIMP1, MRPL47, FMNL1, PIP5K1C, ATG10, NUDT18, NUMB, RUFY2, UBE2V2, PHLDB1, DYNC1H1, AAK1, KIFAP3, MAP2K2, GNA13, YRDC, MGA, TPK1, DHRS2, TRIOBP, EXOC5, SSH1, DMTN, NFATC1, NUDT1, PRP4K, PRMT1, ARHGEF10, RGS14, MRPS25, VPS18, CHD4, BRD2, SETD1A, PLA2G4A, HPCAL1, FAM76B, DCAF7, NDUFA8, HOMER1, COQ9, AMD1, SAR1B, DYNLT3, RIOK2, WASF1, SNX30, CCAR2, AP5M1, PKLR, N4BP2, MEMO1, HOOK2, RAD54L2, DPP7, RPLP2, DBT, ARHGDIA, OGFOD2, TSEN15, CNOT1, THAP12, HNRNPUL2, ELOA, FAM117B, PLCB2, ATP6V1F, EPS15L1, ALDOA, FBXL12, MAP2K1, MOB3A, NBEAL2, TTI1, PNKP, DNAAF10, CES2, SENP8, TAF9, MAPKAPK2, OPA1, TRAPPC4, USP34, MCEE, TUBE1, PTK7, NME7, NOC2L, SMARCA2, INTS2, MACC1, GAPDH, CDK5RAP1, RAC3, TRIAP1, ZFR, COG2, LGMN, CBLB, MYO18B, PSME4, BLTP3A, BIRC6, PPIF, TRIM68, DIAPH2, GLTP, FPGT, ATPAF2, DYNC1LI1, TOP1, RAD1, CCNB1, ZC3H12C, SHPK, EXOSC3, TRAPPC2B, TNIK, NT5C, CMTR1, HYCC1, TAX1BP1, PDZD11, NAB2, UBR4, MATK, ASCC3, ARHGDIB, MAP4K5, CENPE, FLAD1, PTK2, CDK5RAP3, NR3C1, VPS37B, EHD2, TRMT10C, WIZ, PMPCB, PAK4, PLEKHF1, AP2S1, POLR2G, CCNC, MASTL, DENND6A, PTP4A2, SARS2, DDX18, EPN2, MECR, MPG, CIAO2A, BECN1, CDK5, PKN1, AP5Z1, PSMD5

Column: 41467_2020_18071_MOESM18_ESM.xlsx-Supplementary_Table_15-Unnamed_1
Caption: We chose the top 3 LiP-Quant peptides of a protein–drug target candidate among the **15**  Supplementary Data 15
Genes (45): RPS6KB1, PFKP, PBK, CAMKK2, CSNK2A2, PPP6C, SRPK1, MASTL, EIF2AK2, ARAF, ULK3, CDK9, PDXK, TAOK3, CDK2, RPS6KA3, FKBP1A, PFKL, CAMK2G, CSNK2A1, PRKDC, AKT2, EIF2AK4, CAMKK1, SLK, RPS6KA1, PHKG2, PPP1CA, STK26, PPP2CA, MAP2K2, RPS6KA5, MAP2K1, CDK18, CAMK2D, PPP4C, RPS6KB2, PRKACA, CKMT1A, NEK9, CHEK1, ROCK2, MAP2K6, GSK3A, PAK2

Column: 41467_2020_18071_MOESM11_ESM.xlsx-Supplementary_Table_8-Unnamed_1
Caption: Area Under the Curve (AUC) of receiver operating characteristic curves increased from 0.76 to 0.**8**  Supplementary Data 8
Genes (1914): ERP44, SEC13, SMC1A, EXOSC4, SFN, DARS2, KREMEN2, API5, MRPL12, HNRNPL, MAGOHB, RABGAP1, SMARCA5, PFN2, PRPS2, CPS1, DNAAF2, DNAJC8, RAB21, ARHGEF1, MAD2L1, CHRAC1, SRM, CAP1, ADI1, EEF1A2, BAG3, UGP2, NPLOC4, MIF, NPC2, SHMT2, ACTB, DNM1L, DECR1, EXOSC9, YWHAB, RPS15A, RPL4, RPLP1, POR, VDAC1, DHX30, LGALS7, ABCC1, ATIC, ANXA11, TPI1, VIRMA, IAH1, ALPP, KDM3B, AP1S1, AGPS, CCAR2, CCDC22, RIC8A, BRAP, CAD, FANCD2, NME1, PPP4R2, KRT9, USP5, TUBG1, UBE2N, SNRPD2, GALE, ETFB, CASP10, MAPK1, WDR4, GAN, AP3M1, ACLY, NFATC2IP, ESYT2, OSBP, KIF22, RPS5, GSTM3, CAMKK2, CRIP2, TWF2, CFAP20, DBNL, ANXA7, EFTUD2, DNAJC1, KATNAL1, PLAUR, FXR1, CPEB2, ARIH2, HNRNPK, CLIP1, NUP160, PITPNA, PSMD13, S100A11, MECR, CFAP298, XPOT, PSMC2, RAD21, SOD1, KHSRP, TTI1, AHCYL1, POLR2B, UBE2D2, SCNM1, WDR47, HPDL, ECI2, PHF5A, THOC5, JPT1, EXOC2, EPG5, GPN1, LLGL1, SEPHS1, WIPF1, HMGN2, INTS13, ATP6V1C1, TTC1, HLA-B, NQO1, SSB, NUDCD2, ACTR3, DHTKD1, IGF2R, SSU72, ATP5F1A, HMGCS1, EWSR1, NONO, UBLCP1, HMGN5, RPN1, P4HB, PPP1CA, CCNA2, ATP6V1A, RDX, EHD4, SERPINH1, FKBP10, MPI, GGCT, HADHA, BZW1, UQCRC1, UVRAG, RHOA, RPS13, RPL14, CCT5, SUCLA2, HAT1, PUM3, MISP, TYMS, ADCY9, ZFPL1, CHMP3, S100A10, PSMB8, STEEP1, RPL7, EPHX1, TBCA, SKIC8, KRT71, KPNA4, STXBP2, SLC3A2, GNPNAT1, COX4I1, CUL5, FBXO30, HSD17B10, EXOC1, RPL36, ZC3H7A, MAP3K2, WRAP53, YWHAE, ADRM1, PFDN2, G3BP2, MDH2, ACOT9, PDCD6, LIG1, HLTF, LIMS1, USP9X, ASS1, MTX3, UBA2, GMEB1, GDI1, BTAF1, STAT5A, ARF4, ATF4, TNRC6B, MRPL17, CCDC117, IGF2BP3, G6PD, APRT, GSPT2, TP53BP1, DRAP1, PYCR2, EIF3E, TCP1, WDR45B, HSPB8, ATP5F1B, DRG1, HNMT, SRSF11, MYO1C, PRKCI, AHCY, BDH2, ARL8A, EEF1E1, EXOSC10, ATP2B4, CCT4, PPIA, KIF5B, KRT16, TXNRD1, DHX33, CHM, NCDN, HMGB2, RPS16, FKBP2, VCL, AP4M1, NUTF2, SKIC3, IDH1, IPO4, PRPSAP2, LMAN1, WAC, KYNU, GCN1, GPKOW, HDHD5, DHX38, AIFM1, HPRT1, COX8A, PSMA7, NAXE, ELAVL1, PCYT1A, GANAB, HMGN1, RPL8, TFB2M, ACTL6A, CASTOR2, TBC1D2B, FRYL, DIAPH1, CLASP2, PMPCA, RBBP7, LMNA, APEX1, SRSF3, HNRNPDL, ACTN4, BAX, EIF3B, DCTN3, TPX2, ITPA, KRT18, TMEM263, RPL21, BTF3, SIPA1, ARHGEF2, EMG1, PSMC4, AGL, SF3B3, TUFM, EIF4B, YWHAG, HNRNPU, OGA, IDI1, SYNCRIP, CHCHD4, PSPC1, UBE2O, ATG7, C5orf22, YTHDC2, ANLN, PELP1, PSMB6, ANAPC1, UBXN4, TTC9C, TARDBP, SNU13, HSPA4, VAV2, MSN, RPAP3, MPRIP, CLIC4, AP2A2, EEFSEC, OTULIN, UBAC1, RRP7A, NUMA1, SREK1, NUDT5, ULK3, METTL13, VPS51, HMOX2, HSPBP1, SF3B6, PSMA4, DNAAF10, RPL5, RAB14, RANBP6, SNW1, CDIPT, GNL2, DCD, YWHAZ, TBCB, ARHGEF5, GPI, ALPI, POLA1, DICER1, AP3B1, SRRT, FAM120A, NAP1L1, ELAC2, DDX19A, GOLGA3, COPG2, TPM4, UST, CKAP4, SNRNP70, PPL, USP7, SRP14, PIR, RNF213, DARS1, NOL3, GSTK1, PSMC3, PRPF19, RBBP9, SRGAP2, LARS1, ARFGAP1, COPS3, SRP68, LGALS1, IL18, RAB6A, CORO1C, ENO2, PSMA1, ACTR1B, PLOD2, SUMF2, RNPEP, PREPL, CAMK2D, EHD1, HSPA4L, UPF1, RPS7, TUBB6, TUBA1C, C12orf57, RPL27, SART3, SMARCC2, ZCRB1, TUBB2A, SLK, RAB1B, CANX, QSOX2, PRRC2B, CDV3, ESD, DDX3X, CDC37, RPS19, PLK1, RPL13A, ELP3, ASPH, PPP1R15B, XPO7, GOT2, RPS28, PPA1, GPX8, EIF2D, SEC24C, UBA3, KHDRBS1, PCNT, DCTN1, ANXA8L1, HNRNPH2, PARK7, CASP1, HLA-A, COTL1, CYC1, NASP, IDH3G, DOCK5, EIF2A, AKR1C3, MCFD2, SNRPA, TONSL, XPO4, CHD3, UCHL5, IPO9, AP2M1, MYO9B, GNAI1, PEPD, PSMA2, FKBP4, SRSF1, POLR3E, GLUD1, RPL12, RPS8, MAP2K6, UBR4, LIMA1, MATR3, PDIA3, PCBP1, NPEPPS, AKR1A1, NAT10, NUCB2, GALNT2, UBE2Z, CYCS, DDX42, SLC25A1, TTI2, ERO1A, SNRPD3, TRAPPC5, B2M, HSP90AB1, HMGB3, TFRC, NT5C2, MRPS7, SF3A3, PGLS, FLOT2, GNS, MRPS23, MOV10, THUMPD3, COPB1, PRKACA, YWHAQ, SNUPN, EPRS1, SRI, ECH1, RASAL2, PFN1, TTC5, MPLKIP, PSMD6, SNX6, SIGMAR1, MCM4, FOLR1, SF3B2, OTUB1, CSE1L, EIF4G3, PSMG1, ARHGDIA, MARK2, M6PR, HDAC1, NCLN, HIKESHI, HSPA9, NDUFB10, PHKG2, DEPDC5, SEC16A, PGK1, CALR, BID, EZR, CC2D1A, PSMD10, TLN1, GAPVD1, MDN1, CCDC14, SNF8, NUCLEOLIN, METAP2, STAT1, PRDX5, RPL7A, VPS11, PTBP1, PDE1A, DDB2, PAFAH1B1, TSTD1, NUP205, SEH1L, RPL19, USP47, DEK, NUFIP2, LAMTOR1, CDC42, RPL35A, HMGB1, RRAS2, PSMG2, UBE2M, KDM1A, NXF1, UGDH, PTGR1, APP, KARS1, PIP4K2C, DUSP9, GOT1, PDCD4, RPL23, POLR1A, DPP9, MOCOS, EMC4, DNAJB1, CCNT1, MSH6, HYOU1, NIF3L1, CAPN2, NUDCD1, PDCD2L, LLPH, USO1, PRDX1, TRIR, SF3B5, SNRNP200, TRIM28, SPTAN1, UQCRH, NAP1L4, HSPD1, NUP107, GDI2, PSMB4, MCM3, DHX9, RBM42, NCOA7, SORBS2, RRM1, CBR4, PPOX, NIBAN2, RPL9, RAVER1, TKT, INPP5J, PRKDC, EIF3L, LZIC, RPL13, GCLM, SMCHD1, ENO3, CUL1, SNRPB, TOMM40, ACSF2, MBD3, FLNA, CEBPZ, IFRD1, SHKBP1, SUCLG2, UCKL1, UBE2K, LARP1, URI1, TRAP1, ORC5, RXRA, UTP20, TSR1, ACIN1, EFEMP1, NTMT1, TRPS1, CDC73, IGF2BP2, LTA4H, SKIC2, RANBP2, EIF3A, TIMP3, NSF, H3C15, MRPL23, EIF2B5, KTN1, RPL27A, CAMKK1, TXNDC5, TCOF1, SET, DNAJA1, GOPC, RPS15, UBE2I, NCAPD2, TTLL12, HK1, SOD2, NOP56, CLUH, PKN2, EIF4H, MTREX, PGM1, ACTC1, DAP3, QKI, ABCF2, REPS2, CZIB, FERMT2, TPT1, PDXDC1, MYO1B, GPS2, DYNC1H1, KRT8, PPP6C, DOCK9, ANXA2, CHEK1, DNPH1, PLOD1, ROCK2, SELENBP1, CAPZA1, CNDP2, ERP29, PPP2R5D, PTGES3, RPS14, FARSB, HSPH1, VPS26C, LSM8, MCMBP, ERI3, PFAS, PTPN23, VCP, MAPRE1, ELP4, DDX27, TMED10, PPP1R7, NUP88, DDX20, CSTF3, UFSP2, H3-3A, RACK1, PDCD11, ATR, ENO1, SCARB1, CNP, PSMF1, ILK, POLR1C, EEF1D, DDX23, RPS6, TRIP13, PPP1R12A, NEK9, PABPC1, EPPK1, RERE, WDHD1, PHB2, LAMA5, CKAP5, USP24, MT-CO2, TES, PSME3, SORD, TATDN1, TOMM34, ERH, PSMC5, TBC1D24, JMY, FLNB, ACAT2, CSRP2, PPM1F, AKT2, SLC27A2, UBQLN1, PPM1G, MYOF, VWA8, MON2, PITPNB, LDHC, TCEA3, BSG, C9orf40, MRPL28, NUP155, AFF4, PSAT1, GPS1, TRIM25, SAE1, CTNNA1, SUGT1, TUBA4A, MPZL1, GTF2A2, RPL38, POTEJ, AP1S3, EIF4G1, RPL23A, NECAP1, CDC34, KRT2, MACROD1, CTPS2, TSPYL2, NUP62, SAMHD1, TMEM214, ELOA, PDLIM5, RTCB, CPNE3, PHLDB2, COX6B1, PSME4, AKR7A2, COPS8, MTA2, IKBIP, MBNL1, WASHC4, DNASE2, DHX29, SH3PXD2B, C19orf33, POLR3B, MACF1, CDC5L, RPA3, DSTN, PAICS, RPS3, EFL1, LMAN2, ELOC, CYFIP1, NVL, MPP7, TRIM47, ACAD9, FUS, CD2BP2, CSNK2A2, GFPT1, PLXNB2, ZNF787, FUBP1, CPM, PNP, CLPTM1L, HDLBP, GART, ATP13A1, RPS26, KIF4A, LMNB2, EIF3K, SH3RF1, CS, CNN2, ABCE1, EIF3J, TNPO1, PTMS, H1-10, WDR12, PA2G4, PLOD3, DCTN2, RPL11, RPLP0, PRPF4, CNOT11, MCM5, RECQL, HNRNPM, MAT2A, BAG1, CCAR1, SH3BGRL3, MTDH, CWC27, SUPT6H, INTS6, ME3, HEATR1, POLR1G, EEF1A1, EIF5, FKBP1A, GDA, KRT6A, TUT7, PSMA6, HNRNPAB, PUM1, SDF2, RIN1, KRT7, CDC23, XRN2, FUBP3, IMPDH1, DDX46, RASA1, BAG2, RAB1A, RPS23, AIMP1, QTRT2, PSMB1, RPS6KB1, VPS50, RPL10A, PHF23, SARNP, HNRNPUL1, SF1, PGP, CNOT12, PWP1, PITX1, CCT2, PPP1R10, PRDX2, TPR, CTPS1, PSMD7, PMPCB, NNMT, PALLD, USP14, P3H2, CNOT1, POLR2H, ACOT1, MYL12B, RPL10, ATXN2, DIAPH3, PFKM, RPS17, ERCC6, CDC42BPB, MYL6, IDH2, PLCL2, RABEPK, PRPF8, CMBL, PHACTR4, HSPA5, KPNA5, CDK16, CD99L2, RAB43, CAPG, CCT8, RHOF, HSPA2, CERT1, RAB5C, FASN, LDHB, MSH2, CMPK1, SRSF4, RALB, KPNB1, EIF4G2, GMPS, PTMA, LRWD1, VBP1, EHD2, VPS13C, TIMM44, MASTL, DDX21, RPL18A, PPIB, FBXO7, NQO2, UPF3B, CEP170, GPHN, SBNO1, SCRIB, DNM2, GLB1L2, COPA, LAMP2, OCRL, NELFCD, ARCN1, ACAD10, RPS29, PSMB7, FNTA, MRPL19, PIK3C2A, BAG6, MYG1, AHSA1, PDXP, NARS1, H4C1, KRT14, DKC1, HNRNPA1, GNL1, MORC3, PRPS1, DDX6, HSD17B8, CTTN, KRAS, WDR1, MCM6, NCBP1, KRT10, AP1G1, ACO1, MAP4, COBLL1, RCC2, MUS81, CKMT1A, RANBP1, CARD16, ARF1, ARAF, BLVRB, RBM39, NRDC, CTSC, MTOR, ALDH7A1, ME1, JAK1, DPYSL5, AP2B1, MTMR14, CHORDC1, ECE1, REEP5, LYPLAL1, RPL34, IPO13, MT2A, HDGF, MGST1, SARS2, SRP9, GTF3C1, RPF2, RILPL1, ME2, GLMN, MOB4, AHNAK, SMYD2, MEPCE, ATG2B, TXNL1, RBMX, MAP2K1, ENAH, NUDC, SLC12A3, PEX1, NAE1, TPM3, EFHD2, ACACA, PTER, EIF2S1, VTA1, ASNS, DYNLRB1, PSMA3, CASC3, DZIP3, NIP7, PRKD3, LUC7L2, DYNC1I2, EIF3M, TIMM50, SEPSECS, SUPT16H, GIPC1, AFAP1, MAP2K2, RPL6, CPSF6, RAN, DCAF11, GNB1, ADH5, HPD, VARS1, DHX15, LGALS3BP, DDX39B, NKRF, SMC2, LUZP1, PAPOLA, DCPH1, ARF6, EIF4A2, DCAF1, HSPE1, PLCB3, PSMG4, CARNMT1, PSME1, RPS21, MANF, COPB2, EEF1G, OXCT1, ARHGAP17, ARRB1, YARS1, MCM7, NNT, DDX47, SRP54, TBC1D13, THOC1, PDS5B, TRAF2, PIGT, ABCF1, CDKN2A, CHID1, HTATSF1, HNRNPLL, DENND4C, EML2, SMU1, CAMK1, RPP38, HSPA8, DHX57, MTERF3, GBA1, RFC5, BCLAF1, PLIN3, CRK, CFL1, CDK1, PSMD1, PPP1R13L, OLA1, ATXN2L, TSFM, MTRR, CEP72, AK3, TRIO, URB2, GSK3A, YWHAH, DAPK2, STRAP, AASDHPPT, EIF3G, HTT, TRMT112, SRSF2, ATP5IF1, OXSM, DPP3, NPM1, RO60, ARFGAP2, MARCKS, HNRNPH1, PYGL, NAA20, CAP2, CSDE1, TSEN34, PPP1R2, ALDOA, DAP, YBX1, HNRNPA3, CAPZB, TNPO2, FN3KRP, ERAP1, ZYX, GSK3B, RPS9, NADK2, HTATIP2, MYH10, PPP2R2A, TM9SF2, CDK9, UAP1, XRCC6, UBXN1, PSMD3, ZNHIT2, NANS, VPS53, MYH9, SFPQ, CD81, HADHB, EIF2B4, EXT2, VPS35, EIF5B, SIN3A, MRPS18B, NIPSNAP2, HPCAL1, NIBAN1, NIT2, ZMYM2, SERPINB6, PSMD8, MAPKAPK3, ZZEF1, NOLC1, ALDH3A2, SNRPG, ATRIP, ST13, RPLP2, ZKSCAN1, DLD, ILF2, POLR2A, XRN1, SCYL2, ESF1, DHRS3, PLS3, SDHA, GTF2F1, PYGB, SRR, MTMR12, PHGDH, CARS1, NAA15, SQSTM1, CUL4A, HMBS, XRCC5, ANKFY1, SMARCA1, NMT1, GALNS, DDB1, NUCKS1, CUL2, S100A4, U2AF2, CMTR1, HEATR3, ITGAV, NIPSNAP1, GALM, RFX5, FAM107B, EPB41L2, SYMPK, TARS1, SCRN1, DLG5, DCP1A, AGK, PLA2G4A, LMO7, GBE1, ALDH3A1, NCKAP1, HEXA, GLO1, MVD, KIF11, CELF1, RAD50, EIF5A, NCAPG2, RCC1, TTC33, EEF2, ARID1B, NAPRT, CD55, GNAI2, MACROH2A1, ABRACL, MTAP, GOLPH3, DNAJC9, EIF3D, TAF15, ACADM, NUP37, SERBP1, PARP1, STAT3, UCHL3, ZNF112, DNAJC13, DCPS, NELFB, CAMSAP2, ARPC2, RHOG, TRAPPC11, CUL4B, PSMB2, PFKP, ANP32B, TTC27, PSMA5, RAC1, WDR26, THRAP3, DNTTIP1, AK1, MADD, RFX7, CDK5RAP1, CXADR, CTNND1, FPGT, MYL9, CAPNS1, CARM1, TATDN3, ACADVL, KRT17, ROCK1, NAA25, SCLY, EIF4A1, TBC1D4, HERC4, SCAF8, ATXN10, VDAC3, UMPS, FAF1, POGLUT2, P4HA1, ATP1A1, RAI14, PHKA2, PBRM1, DDT, CCNDBP1, NSUN2, RPS25, MRPL45, TALDO1, METTL3, PTPN11, PRKCSH, ARPC3, MCM2, KRT6B, HPS3, PURB, CTR9, BRD4, AQR, WDR77, ARPC1B, AHCTF1, KDM5C, GPD2, RPS6KA5, PRKRA, STK26, CTNNBL1, VAPA, PSMD14, UQCRC2, CWC25, ACO2, EIF1AX, PSMD2, RPL22, SND1, SLC30A6, DDX17, NGLY1, CWC15, RNH1, CD63, STAG2, PRDX6, SNX9, RAB33B, AARS1, HTRA2, TBCE, CALU, GSN, CDK2, FDPS, TPD52L2, CDK5RAP2, NIFK, ST3GAL4, PSMD9, ETFA, UGGT1, CCT6A, DNAJB11, YJU2, AP1M1, RPS27L, GNA11, EHBP1, ANP32E, PRPF38B, CSTF2, SNRPF, VPS16, SCIN, DDX5, IARS1, WARS1, L3HYPDH, MIX23, FPGS, EIF2B1, ITGB5, LRRFIP1, CAND1, NDUFAB1, MYO1E, TXN, CPSF7, LETM1, UFD1, ZNF207, DNMT1, TK1, HSPA13, ALDOC, KIFBP, UTP18, MED1, IKBKB, ATP2A2, MRPS5, HUWE1, RPL32, GBF1, GTF3C2, UBA6, SF3B1, PRPF6, PPFIBP1, RPS2, CUTA, SAMD4B, CCDC43, LONP1, PPP5C, ECI1, INTS3, PLRG1, SPTBN2, GORASP2, PGAM1, ANAPC5, HSPA14, ITGA6, KYAT1, ACAT1, HSPB1, HP1BP3, VIM, PACS1, BPNT1, TSLIG3B, S100A6, NT5C, PGM5, FHOD1, PBK, IFI35, RANBP3, ASCC2, RANGAP1, APEH, UBAP2L, DERA, LDHA, MYO5A, KPNA2, PSMD11, SPTBN1, RPS6KA3, MDH1, SERPINB5, NPTN, G3BP1, TUBB4B, MYCBP2, GTF3C3, NHERF1, SRPK1, EXOSC5, NACC1, CHD4, LGALS3, SRRM2, MAGED2, TSG101, HARS1, FARSA, MTHFD1, KLC1, COPG1, STIP1, CD276, PPP6R3, HINT1, MAT2B, EIF4EBP1, SLTM, MARF1, FAH, ADSL, SEC24A, CIAO1, ZNF598, TIPRL, BUB3, HNRNPH3, NDUFA9, LASP1, RBM25, PSMC1, UBE2V1, DLK1, ACTR2, RARS1, ZFC3H1, COLGALT1, SMARCAL1, HNRNPA0, OAS3, PRDX3, ANXA4, PIGS, SNRPB2, EIF2AK2, ALB, LPP, NAGLU, MRPL37, GAK, HSP90B1, PDXK, GSR, NUP85, RPSA, LAP3, DDX50, CCT7, DCAF13, HERC2, ABI1, TUBB, THOC6, FIBP, EIF3F, CPSF4, BKGD, DBN1, HNRNPC, IK, ILF3, INTS5, RPL17, POGLUT3, SHMT1, DAB2IP, ACTN1, POLR2E, LYPLA2, COPE, SEC23A, PAK2, DSP, CHTF8, LRBA, TRIM26, CRYZ, BLMH, PAK1, RPL3, DNAJA2, CLINT1, EIF2S2, CRKL, SFSWAP, H1-0, TJP1, ITGA3, HEBP1, PSAP, ADSS2, RRAGA, MGLL, VPS35L, THUMPD1, PCK2, INF2, PCBD1, SCYL1, LIN9, PTPA, XPO1, RPS11, MRPL15, NME2, ANXA5, GSS, PROCR, RPL30, ACAA2, RTL8C, CNOT4, SCRN3, PRPF3, HK2, LYAR, SERPINB1, GTF2H2, ANXA1, PRRC2A, MCTS1, PDCD6IP, HERC1, GEMIN4, DDX1, NOL6, RPS12, PPP6R1, METAP1, PYCR1, PUF60, SLC33A1, MMS19, DCAF8, DCUN1D4, CAMK2G, RUVBL1, LIG3, SLC25A4, PGM3, COL12A1, RAP1A, DUS3L, PPME1, REXO4, KPNA1, SH3BGRL, PDAP1, PAIP1, METTL15, PPCDC, PHF6, DTD1, MRPL39, KRT1, DHX36, CDC16, HDHD3, HCFC1, PRDX4, RFC2, CDK4, NPEPL1, STUB1, METTL26, ABCC4, EPB41L1, VDAC2, COASY, GNAS, VPS37B, PSMD5, SRGAP1, RPS3A, IQGAP1, PABIR2, TAGLN2, TRAPPC8, HNRNPA2B1, EIF2AK4, DHX8, GSTO1, NCCRP1, SEC24D, EEF1B2, EXOSC8, FLG2, AKAP12, FAM50A, RPL24, POLRMT, KIF13A, AK2, PDIA4, HINT3, TAOK3, MRPL47, AIMP2, PPP2R5C, RTRAF, AP1B1, ARAP3, NAA10, RRBP1, RPL18, STXBP3, TRIP6, CSNK2A1, HIBADH, DBT, EIF3I, POGZ, ANP32A, MRE11, PFKL, MRPS18A, OXSR1, PSMC6, GSTM1, RHOC, PTGFRN, MRC2, NENF, CKB, STMN1, DLST, POLD1, RPL15, RSU1, NDRG1, TRAF7, RELA, UBA1, BRIX1, DAZAP1, ALDH9A1, IMPDH2, HAGH, NELFA, IPO7, TIMCC, PHC3, PIP, GMPPA, GPC1, PPID, CBR1, RPL37A, ASCC3, ZC3H4, ETF1, PPP2R1A, GAPDH, DIABLO, GSPT1, LTN1, SLC4A7, SNRPA1, HSP90AA1, GAA, GYG1, PSMG3, FSCN1, KRT5, PSMB3, GSTZ1, SKP1, CAST, GNE, MYBBP1A, DDX41, RNMT, GTF2F2, LRPPRC, SMS, IFT27, STEAP3, PRRC2C, EIF4A3, FIZ1, RBM10, GTF3C4, RIOX1, TCP11L1, SLC25A5, GABPA, PRMT1, PYCR3, SNX8, EPDR1, RFC3, IST1, BASP1, SMARCC1, RPL29, PRPF40A, RPS10, SHTN1, EXOSC2, RPRD2, PKM, SSH3, LIG4, WIPF2, TFG, CWC22, SCAF11, DBI, FYTTD1, DYNC1LI1, HGS, GEMIN5, VPS18, CHMP4B, RPL28, HNRNPD, MTMR6, GLRX, PCNA, GOLIM4, PLEC, CAPN1, FAM114A1, RPS27A, SSR3, CDK18, STK3, RPAP1, CPT1A, PGD, PCBP2, POFUT1, CXXC1, FAM91A1, ERGIC3, METTL5, RSL1D1, CIAPIN1, PFDN1, ATP2A3, APIP, TMED2, ANKZF1, DNAJC7, IPO5, CTBP2, LRRFIP2, KCNAB2, BTF3L4, NUP98, PGM2, CACYBP, VAT1, RPS18, SF3B4, NEDD8, RPS6KB2, FIP1L1, TUBA1A, CALD1, TGS1, RPS6KA1, ATG16L1, SUPT5H, ITGB1, SELENOH, CCT3, ZRANB2, SF3A2, PABPC4, FBXO46, IARS2, DENR, KRR1, PCSK9, YY1, RRP12, XPO5, H2AX, CLTC, DEPTOR, RAB11A, CBX1, SMARCA4, TNS3, HLCS, RAD23B, FH, SUB1, RAB3GAP1, PYM1, CORO1B, GNL3, RCN1, HSDL2, DYNLT3

Column: 41467_2020_18071_MOESM14_ESM.xlsx-Supplementary_Table_11-Unnamed_1
Caption: assay only identified peptides from PP2A/B, PP4 and PP6 as targets (Supplementary Data 3, **11**)  Supplementary Data 11
Genes (6): PPP1CA, PPP1CB, PPP6C, PPP5C, PPP4C, PPP3CA
